Paper: PMC4769543
Gene lists read by software from the paper's tables and supplementary files (Rummagene). Names were converted to human gene symbols, whatever the organism studied; row order is not kept.

Column: 12859_2016_951_MOESM5_ESM.xlsx-Sheet1-Unnamed_1
Genes (16): LAPTM4A, CRK, GPRASP1, MAPK14, CIAPIN1, NAE1, CCNB1, PLK3, ARHGAP17, ATF7, DUSP12, ATG7, CENPB, INPP1, IMMT, FANCA

Column: 12859_2016_951_MOESM5_ESM.xlsx-Sheet1-Unnamed_2
Genes (19): MAP1LC3B, TUBB3, JUN, BACH2, OFD1, TFG, ZNHIT1, TRIP13, TAC3, NEDD8, SPTAN1, RABAC1, FANCA, TAC1, PLA2G15, LRIG1, GLRX3, CDKN1A, DNMBP

Column: 12859_2016_951_MOESM5_ESM.xlsx-Sheet1-Unnamed_6
Genes (17): NCK1, DLGAP2, ECT2, FYN, AGGF1, CCDC85B, GRB2, RSRC1, EEF1A1, ERBB3, CREB3, ATP2A3, EWSR1, AGER, ABL1, F2RL2, CRK

Column: 12859_2016_951_MOESM5_ESM.xlsx-Sheet1-Unnamed_7
Genes (21): FYN, PRC1, WIPF2, NCK1, RSRC1, MAP2K5, TPSAB1, UTP14A, ICAM4, CCDC85B, CMC4, TPSB2, MS4A1, ITK, PIK3R1, FA2H, F2RL2, DLGAP2, BEX3, GRB2, SEMA7A
